Gene lists read by software from the paper's tables and supplementary files (Rummagene). Names were converted to human gene symbols, whatever the organism studied; row order is not kept.

Genes (6): RPS15 RPS16 RPS17 RPS18 RPS19 RPS20
Column: pgph.0004555.s002.pdf-0-

Genes (6): RPS13 RPS15 RPS16 RPS17 RPS18 RPS19
Column: pgph.0004555.s002.pdf-4-S20

Paper: PMC12068629
